Source: Rummagene, which extracts columns of genes from supplementary tables. Genes are given as human symbols even where the study used another organism, and not in the table's order.

Genes (144): ABHD14B, AQP12B, ARL17A, ATP10D, BRME1, C10orf88, C11orf42, C17orf78, C1QTNF9B, C1orf185, C2orf68, C9orf85, CACNG6, CALHM3, CAPN14, CCDC144A, CCDC87, CNBD1, CORO2B, CPSF4L, CST9L, CTRB2, DALRD3, DLEU7, ELAPOR2, ELFN2, EML5, FAM53C, FER1L6, FHAD1, FNBP4, FRG2B, GARIN5B, GOLGA6A, GPR137C, GREB1L, GRXCR1, GTF3C4, HEATR5B, HNRNPA1L2, IGDCC3, IGSF9B, INTS7, KCTD14, KIAA1586, KIAA1958, KRT32, KRT82, LGALS9C, LRRIQ1, MAB21L4, MEGF9, MIOS, MS4A12, NICN1, NPEPL1, OR10AD1, OR10S1, OR13C3, OR13C9, OR1E2, OR2T33, OR4D1, OR6F1, PCDHA3, PCDHB10, PCDHB8, PCDHGA1, PCDHGB1, PDZD9, PLA2G4F, PLCXD1, PLEKHG7, POM121C, POM121L12, PRB2, PRICKLE4, PSAPL1, RBM12B, RBM27, RBM42, RESP18, RGPD5, RNASE10, RNF148, RPS4Y2, RPS6KL1, RSBN1L, SAAL1, SBNO1, SCRN2, SFI1, SHISA4, SLC22A25, SLC25A44, SLC41A3, SNAPC5, SPATA9, SPRR2D, SRRD, SSX5, TBC1D19, TCP11L1, TIGD3, TLCD5, TMEM170B, TMEM220, TMPRSS11B, TP53I13, TRIM52, TSPY2, TTC14, TTC9, TXNDC16, UBE2NL, VPS35L, WDR55, WFDC13, WFDC6, ZBBX, ZBTB26, ZFTA, ZNF208, ZNF234, ZNF256, ZNF280B, ZNF283, ZNF284, ZNF354B, ZNF431, ZNF528, ZNF595, ZNF611, ZNF705A, ZNF732, ZNF780B, ZNF787, ZNF808, ZNF814, ZNF83, ZNF841, ZNF844, ZNF878, ZSCAN29
Column: pone.0296029.s014.xlsx-OS-Pheochromocytoma_Paraganglio-Gene

Genes (169): ABHD14A, ABHD14B, ACTRT2, AFG2B, AGAP4, AGAP6, ANKRD36B, ARL13A, BHLHE23, C11orf86, C1orf146, C1orf159, C1orf52, C20orf203, C20orf96, C9orf43, CACNG7, CCDC14, CCDC144A, CCDC70, CCNJL, CELA2B, CFC1B, CLEC18B, CT45A3, CT45A6, DNAH17, EFHB, FAABTP, FAM170B, FBXL16, FBXW9, FHIP2A, FRMD8, GAGE1, GAGE13, GAGE2A, GAGE2B, GAL3ST2, GOLGA6C, GOLGA6L9, GOLGA8B, GPATCH4, GPR153, GRTP1, HERPUD2, HIGD1C, IGFL4, IGSF9B, INO80C, KHDC1L, KLHL17, KLHL5, KRT32, KRT73, KTI12, LCE2B, LEPROTL1, LRRC10B, LSM14B, LYRM2, MATCAP1, MEX3D, MORN4, MRO, MRPL55, MRPS25, NBPF14, NEURL3, NEURL4, NOAZFP, NUDT13, ODAD4, OR10A5, OR10H2, OR13C3, OR1L3, OR2D3, OR2G6, OR2L3, OR2T10, OR2T33, OR2T34, OR2T35, OR2T6, OR2W1, OR4D1, OR51B2, OR51Q1, OR5H1, OR5H2, OR5M8, OR6C70, OR8S1, OVCH1, PAMR1, PAQR9, PCDHA10, PCDHA2, PCDHA4, PCDHA5, PCDHGB1, PCDHGB7, PCDHGC5, PGAP6, POFUT3, PPP4R4, PSKH2, QRICH1, RAPGEFL1, SATL1, SCGB1D4, SEL1L2, SERINC4, SIGLEC16, SLC23A3, SLC35E3, SLC35F5, SLC38A7, SLC7A6OS, SPANXN5, SPATA31H1, SPATA9, SPINT3, SPMIP3, SPMIP4, SPNS3, SRRD, SURF2, TBC1D28, TBC1D3, TBC1D3G, TCEAL5, TEX261, TMEM203, TMEM214, TMEM233, TMEM44, TMSB15B, TSPY2, TSPYL6, UGT1A5, WDR17, WDR53, WDR59, XAGE3, ZBTB49, ZC3H18, ZMAT5, ZNF136, ZNF222, ZNF284, ZNF329, ZNF394, ZNF431, ZNF432, ZNF497, ZNF594, ZNF625, ZNF665, ZNF701, ZNF749, ZNF773, ZNF782, ZNF790, ZNF793, ZNF830, ZNF862, ZSCAN29
Column: pone.0296029.s014.xlsx-OS-Prostate_Adenocarcinoma-Gene

Genes (349): ABHD12B, ABTB3, ACBD4, ACTRT2, ADAM30, ANKMY2, ANKRD35, ANTKMT, AP3S2, APCDD1L, AQP12B, ARHGEF35, ARHGEF37, ARMC6, ARMCX5, ARMCX6, ARSJ, ASB8, ATP1B4, BSPRY, BTF3L4, C11orf21, C11orf87, C12orf56, C14orf132, C1orf210, C1orf52, C1orf53, C20orf141, C2orf42, C2orf72, C2orf80, C2orf81, C4orf36, C6orf141, C6orf163, C6orf52, C7orf33, CASKIN1, CCDC107, CCDC138, CCDC15, CCDC152, CCDC24, CCDC69, CCDC74A, CCDC77, CCDC97, CCT8L2, CFAP20DC, CHCHD7, CIROZ, CLRN3, CNNM1, COQ10B, CPN2, CPO, CREG2, CRYGA, CT45A3, CTAGE6, DBNDD2, DCTN6, DDX55, DEFB134, DHRS12, DHRS7B, DNAH6, DSEL, DTWD1, EEIG1, EFCAB3, EHBP1L1, EIF3CL, FAM120AOS, FAM171A1, FAM171A2, FAM76B, FAM9A, FBXL22, FBXO24, FBXO34, FBXW9, FER1L5, FRG2B, FSCN3, GAB4, GAL3ST3, GARIN1A, GFOD1, GPR141, GTF3C4, GTF3C5, H2BC14, HIGD1B, HNRNPA1L2, HPDL, IGDCC3, INTS8, IQCC, IRGQ, ITPRIPL1, JRK, KANK4, KCNK7, KIAA0040, KIAA1586, KIAA1671, KIF12, KLHL17, KLHL35, KPRP, KRT32, KRT84, KTI12, LCE2B, LDAF1, LDLRAD2, LRFN3, LRRC17, LRRC40, LRRC42, LRRC47, LRRC69, LRRIQ3, LRTM2, LSM14B, LYPD5, LYSMD2, LZIC, MANSC1, MATCAP1, METTL9, MLLT6, MORN5, MRO, MRPL14, MRPL15, MRPL2, MRPL34, MRPL53, MRPL54, MRPS10, MRPS33, MS4A7, MTMR11, MYL10, MYPOP, NBPF4, NBPF6, NEURL4, NHLRC3, NIBAN3, NKPD1, NOL9, NUDT13, NWD1, NXT2, NYNRIN, OCEL1, OR10AD1, OR10AG1, OR10V1, OR10W1, OR11A1, OR1F1, OR2A25, OR2A7, OR2G6, OR2J2, OR2M3, OR2M5, OR4C6, OR4K15, OR4M1, OR4P4, OR51B4, OR52E8, OR56B4, OR5W2, OR6F1, OR6T1, OR6V1, OR8A1, OR8D1, OTOP3, OXNAD1, PABPC4L, PACC1, PACRGL, PCDHA2, PCDHB12, PDIK1L, PDZD9, PGBD2, PHAF1, PLEKHG4B, PLEKHO2, PNLIPRP1, POU5F2, PPIAL4E, PRAMEF17, PRMT2IP, PRPS1L1, RAI2, RASL10B, RBM12B, RBM41, RERGL, RETSAT, RFX8, RGPD1, RGPD3, RIMBP3C, RLF, RNF182, RP1, RPF1, RPL7L1, RPS6KC1, RPS6KL1, RPUSD4, RSRC2, RUMY4, RWDD2B, SAMD1, SAMD11, SANBR, SASH3, SCML4, SDK2, SDR42E1, SERGEF, SERP2, SFTA2, SH2D5, SLC16A5, SLC22A14, SLC2A7, SLC35B3, SLC38A10, SLC61A1, SLC66A3, SMR3B, SP140L, SPDYE3, SPMIP5, SUSD3, SVOPL, TANC2, TASL, TATDN3, TBC1D8B, TCP11L1, TEX10, TFAP2D, THAP6, THNSL1, TIGD1, TIGD2, TIGD5, TLCD3A, TM4SF19, TMCO4, TMEM140, TMEM151B, TMEM164, TMEM196, TMEM215, TMEM39B, TMEM41A, TMEM47, TMEM54, TMEM61, TMEM62, TMEM63B, TMEM63C, TMEM65, TMEM69, TMEM80, TMEM86A, TMEM9B, TP53TG5, TRANK1, TRIM61, TRIM64, TRIM67, TSC22D2, TSEN34, TSTD1, TTC16, TTC39A, UBFD1, UBQLNL, UBXN10, UEVLD, UQCRHL, VCX3B, VPS37D, WDR38, XG, YJU2, YPEL4, YRDC, ZBED4, ZBTB47, ZBTB9, ZCCHC3, ZFTA, ZMYM5, ZMYND19, ZNF134, ZNF142, ZNF180, ZNF19, ZNF235, ZNF250, ZNF26, ZNF275, ZNF280C, ZNF329, ZNF394, ZNF431, ZNF486, ZNF492, ZNF497, ZNF524, ZNF530, ZNF543, ZNF550, ZNF560, ZNF595, ZNF606, ZNF607, ZNF627, ZNF679, ZNF688, ZNF695, ZNF697, ZNF749, ZNF770, ZNF772, ZNF8, ZNF813, ZNF814, ZNF84, ZNF860, ZNFX1, ZSCAN10
Column: pone.0296029.s014.xlsx-OS-Sarcoma-Gene

Genes (509): ABTB2, ACBD4, ACOXL, ACTMAP, ADAM18, ADISSP, ADNP2, AFG2B, AGAP5, AMMECR1L, ANAPC16, ANKFN1, ANKRD13B, ANKRD24, ANKRD29, ANKRD35, ANKRD39, ANKRD40, ANKRD9, AP4S1, APOL4, ARMC6, ARSJ, ASPHD2, ATP13A4, ATP13A5, BAHCC1, BCL7C, BET1, BRD10, BSPH1, BTBD19, BTBD8, BTF3L4, C10orf105, C11orf21, C11orf65, C11orf71, C12orf43, C15orf61, C16orf54, C19orf44, C19orf47, C1QL4, C1orf122, C1orf162, C1orf52, C1orf54, C22orf23, C2orf72, C2orf78, C4orf33, C4orf46, C4orf50, C5orf58, C6orf132, C6orf62, C8orf58, C9orf78, CALML4, CAPN12, CASKIN2, CBLN3, CCDC154, CCDC159, CCDC28A, CCDC42, CCDC57, CCDC69, CCDC74B, CCDC85A, CCNI2, CDRT15, CDRT4, CEACAM18, CEACAM21, CFAP20DC, CGB7, CGRRF1, CHIC1, CHTF8, CIMIP2C, CIMIP6, CIRSR, CLDN20, CLEC3A, CLIP4, CMC1, CNFN, CNNM1, COL20A1, COL28A1, COMMD8, COMTD1, COQ10B, CPNE2, CPXCR1, CR1L, CT47A1, CT47B1, CTXN1, CWF19L2, CWH43, CYRIA, DCAF12L1, DCTN6, DDX19A, DDX51, DDX60L, DEFB116, DEFB135, DEMA1, DHX37, DIP2B, DIPK1B, DIPK1C, DNHD1, DOCK11, DPM2, DTHD1, DTWD2, EFCAB7, EHBP1L1, EIF3CL, EIF5AL1, ELFN2, EML5, ENTHD1, EPCIP, ERICH1, FADS6, FAHD2A, FAM124A, FAM174A, FAM174B, FAM177A1, FAM180B, FAM184A, FAM53B, FAM86B1, FBRSL1, FBXL18, FBXO16, FBXO30, FCGR2C, FER1L5, FGD2, FHAD1, FIRRM, FITM1, FOXRED2, FSTL4, GARIN2, GDPD4, GML, GNG10, GOLGA7B, GOLT1A, GPBP1L1, GPCPD1, GPR141, GPR153, GPR19, GPR20, GPR25, GPR82, GTF3C4, GTF3C5, GTSF1L, HES2, HHIPL1, HPDL, IGSF21, IQCE, ISG20L2, ISY1, JRK, JSRP1, KATNIP, KBTBD3, KCP, KCTD18, KCTD20, KHDC1L, KIAA0040, KIR2DS4, KLHL18, KLHL26, KLRG2, KRABD3, KRT84, KRTCAP3, LAGE3, LCE2A, LCN12, LGALS9C, LHFPL7, LILRA3, LINGO3, LIPT1, LMBRD2, LNP1, LRCH2, LRCH3, LRRC14, LRRC3, LRRC39, LRRC43, LRRCC1, LYG1, LYPD2, LYSMD2, MAB21L4, MACF1, MAP6D1, MBD3L5, MED12L, MFSD1, MFSD6L, MPPED1, MRFAP1L1, MRGPRX3, MRPL21, MRPS11, MRPS25, MS4A7, MTX3, N4BP2L1, NBPF1, NCKAP5L, NECAP2, NEURL1B, NEURL3, NHLRC3, NHSL1, NHSL3, NKG7, NLRP8, NOAZFP, NOC4L, NOL9, NOTO, NT5DC3, NUDT8, NXPH3, NYNRIN, ODF2L, OR10A5, OR10AG1, OR10G9, OR10J5, OR10T2, OR11H1, OR11L1, OR14A16, OR1F1, OR1Q1, OR2AE1, OR2G2, OR2T35, OR2T6, OR4D2, OR4K2, OR4S1, OR4X1, OR52N4, OR56B1, OR5A1, OR5B12, OR5B2, OR5D18, OR5F1, OR5K2, OR5T1, OR6C6, OR6P1, OR6Q1, OR6S1, OR8A1, OR8S1, OR9A2, OTOP3, PABIR2, PABIR3, PAQR4, PAQR9, PCDHA10, PCDHGA11, PCGF5, PCP2, PFN3, PFN4, PGAP6, PGBD4, PHYHIP, PLA2G4F, PLBD1, PLCXD2, PLEKHG7, POGK, POGLUT3, POU2AF2, PPDPF, PPIL6, PPM1N, PPP1R16A, PPP1R3E, PPP4R4, PRAMEF22, PRAMEF4, PRB1, PRB2, PRB3, PRB4, PRMT2IP, PRR12, PRRG4, PRRT4, PRSS38, PTCD1, PWWP2B, PXT1, RANBP3L, RANBP6, RBM41, RBM43, RBMXL1, RETSAT, RGPD4, RHBDL1, RIBC1, RNF133, RNF149, RNF166, RNF175, RPF1, RSAD1, RUSF1, RWDD2A, SAC3D1, SACK1C, SAMD1, SASH3, SEC22C, SEC31B, SEL1L3, SEPTIN4, SERINC4, SFT2D1, SIRPB2, SIRPD, SLC25A39, SLC35A4, SLC38A11, SLC38A7, SLC46A2, SLC4A1AP, SLC61A1, SLC66A3, SLC67A2, SLFN13, SMIM43, SMR3B, SNAPC5, SNN, SNRNP25, SNURF, SNX22, SP140L, SPACA4, SPANXN2, SPATA3, SPATC1, SPEF2, SPNS3, SPOPL, SPRING1, SPRR2D, SPRR2E, SPRR2F, SPRYD4, SPTY2D1, SRRD, SS18L2, SURF2, SYDE2, TASL, TBC1D13, TBC1D3B, TBC1D8, TBC1D8B, TDRD12, TEX9, THAP6, THAP8, TIGD4, TIMM13, TLCD3A, TM6SF1, TMC3, TMCC2, TMEM120B, TMEM140, TMEM150C, TMEM156, TMEM161A, TMEM167B, TMEM192, TMEM213, TMEM50A, TMEM50B, TMEM63B, TMEM87B, TMEM9B, TMPPE, TMPRSS11B, TMSB15B, TMTC4, TPRG1, TRANK1, TRIM61, TRNP1, TRUB2, TSEN34, TSPAN10, TTC16, TTC24, TTC32, TTC36, TTC39A, TTLL1, TTLL11, UBFD1, UBQLNL, USP54, VCX2, VCY, VWC2L, WDR24, WDR38, WDR5B, WFDC3, WIPF3, XAGE5, YLPM1, YPEL4, ZBED2, ZBED4, ZBED8L, ZBTB39, ZBTB45, ZBTB49, ZBTB8B, ZBTB9, ZC3H6, ZFP41, ZFP92, ZGLP1, ZMAT1, ZMYM5, ZMYND15, ZMYND19, ZNF101, ZNF114, ZNF121, ZNF142, ZNF200, ZNF25, ZNF280D, ZNF282, ZNF324, ZNF358, ZNF37A, ZNF438, ZNF454, ZNF526, ZNF530, ZNF534, ZNF558, ZNF572, ZNF574, ZNF578, ZNF600, ZNF605, ZNF628, ZNF629, ZNF641, ZNF664, ZNF669, ZNF676, ZNF680, ZNF684, ZNF695, ZNF721, ZNF749, ZNF75D, ZNF777, ZNF786, ZNF787, ZNF793, ZNF8, ZNF80, ZNF83, ZNF831, ZNF841, ZNF846, ZNFX1, ZSCAN20, ZSCAN22
Column: pone.0296029.s014.xlsx-OS-Skin_Cutaneous_Melanoma-Gene

Genes (60): ANKRD33, APOL5, BSPH1, CDCP2, DCAF10, FCHSD1, FGD2, FOXD4L6, GOLGA6D, GPR150, GPR21, HMGN4, IMP4, IQCJ, ITPRIPL2, LZIC, MFSD1, MS4A14, OR10A2, OR10H2, OR13F1, OR2T2, OR2T34, OR2T6, OR2V2, OR52E8, OR52I2, OR52K2, OR5C1, OR8D1, PCDHGA7, PCDHGA8, PCDHGB1, PIGS, PIGX, PRMT2IP, PRSS38, RBM43, RDH14, RPF1, SAMD7, SEPTIN4, SFMBT2, SH3TC1, SIRPB2, SIRPD, SLC16A6, SPDYE4, TASL, TEX13B, TM4SF19, TM6SF1, TMEM26, TMEM71, UQCC6, VPS26B, ZBTB3, ZNF679, ZNFX1, ZSCAN2
Column: pone.0296029.s014.xlsx-OS-Testicular_Germ_Cell_Tumors-Gene

Genes (188): ABHD15, APCDD1L, ARHGAP42, ASB1, ASB11, ASB15, ATRNL1, BANF2, BTBD19, C10orf105, C11orf87, C14orf119, C14orf132, C1QTNF7, C2orf69, C3orf49, C6orf62, C7orf57, CCDC146, CCDC70, CCDC97, CCNI2, CFAP141, CHSY3, CIRSR, CNBD1, COL28A1, COMMD9, CPN2, CRACD, CREG2, DCAKD, DNAAF8, DPH3, DRC11, DRC8, DYNLT5, ECHDC3, EFCAB7, ENTHD1, FAM13C, FAM180A, FAM185A, FAM186B, FAM193A, FAM43A, FAM9C, FER1L6, GAL3ST2, GLT1D1, GOT1L1, GPATCH2, GPN2, GPR156, GPR21, GSTT2, GTF3C4, HECTD3, HIRIP3, HS6ST3, JRK, KCTD14, KCTD20, KIAA1755, KLHL33, KLHL4, KRT39, KRTCAP3, LMBRD2, LRRC18, LRRC24, LRRC28, LRRC40, LRRN4CL, LZIC, MAGEB16, MAMDC2, MEIG1, MFAP3L, MFSD1, MRPL46, MRPS18A, MS4A13, MYADML2, NBPF6, OR10G7, OR11H12, OR13F1, OR14J1, OR2AK2, OR2M4, OR4X2, OR51G2, OR6B3, OR6K6, OR6N2, OTOS, PABIR2, PACRGL, PAQR9, PCDHA12, PCDHA4, PCDHA5, PCDHB14, PCDHB16, PCDHB4, PHTF2, PLCXD3, PLEKHH3, PODNL1, POLR1F, POU2AF2, PPIAL4D, PRPS1L1, PRSS41, PTAR1, PWWP3B, RAD51AP2, RBM27, RBM41, RBM4B, RFPL2, RGPD1, RHBDL1, RIMBP3C, RIPPLY1, RNASE12, RNF122, RNF150, RNFT1, RPL7L1, SEC22C, SERPINA11, SH2D4B, SLC16A5, SLC22A15, SLC35B3, SLC44A5, SMTNL2, SPATA9, SPDYE2, SPEF1, SPMIP8, SPOCD1, SPSB4, SYNRG, TIGD6, TMCO2, TMEM170B, TMEM196, TMEM63C, TMEM71, TMEM9B, TMPRSS11B, TRANK1, TRIM64, TSC22D2, TSPAN11, TTC29, TTC32, TUBAL3, UEVLD, UGT3A1, UNC93A, VCX2, VWC2, WDR49, WFDC8, XG, XKR6, YIPF6, YLPM1, ZBED2, ZCCHC13, ZNF121, ZNF138, ZNF222, ZNF25, ZNF324, ZNF385D, ZNF416, ZNF445, ZNF501, ZNF613, ZNF649, ZNF800, ZNF860, ZSCAN23
Column: pone.0296029.s014.xlsx-OS-Thyroid_Carcinoma-Gene

Genes (414): AADACL2, ABCA10, ABHD13, ABTB3, ACCSL, ACOT6, AGBL1, AMIGO3, ANAPC16, ANKRD36, ANKRD36B, ANKRD9, AP4E1, APOL5, ARHGEF38, ARL5C, ARMCX6, ASB5, ASCL4, ATF7IP2, ATP8B3, ATRNL1, ATXN7L1, ATXN7L2, BAHCC1, BHLHE23, BNIP5, BTBD17, BTNL8, C10orf62, C10orf88, C11orf86, C11orf87, C12orf76, C16orf86, C17orf67, C19orf18, C1orf115, C1orf146, C1orf174, C1orf21, C1orf210, C1orf226, C1orf52, C20orf144, C20orf203, C21orf58, C22orf15, C22orf39, C2CD2, C2orf15, C2orf68, C4orf46, C5orf34, C6orf141, C6orf47, C6orf62, C8orf76, C9orf40, C9orf43, CATSPERB, CBLN3, CCDC117, CCDC138, CCDC14, CCDC148, CCDC149, CCDC150, CCDC152, CCDC159, CCDC18, CCDC28A, CCDC30, CCDC43, CCDC77, CCDC87, CD164L2, CDKL4, CEP76, CHTF8, CLMB, CNNM1, CNOT10, CNPY4, CPO, CRYBG3, CSNK1A1L, CSRNP2, CT45A3, CWC25, CYB5D1, CYLC1, CYRIA, DALRD3, DCAF15, DCAF8L1, DCST2, DDX19A, DEMA1, DHRS13, DNAH9, DNTTIP2, DTHD1, DYNLT2, DYNLT5, ECHDC2, ECT2L, EDDM3B, EFHB, EIF3CL, FAHD2B, FAM124B, FAM131A, FAM151A, FAM174A, FAM177A1, FAM185A, FAM186B, FAM53A, FAM53B, FAM78A, FAM81A, FAM86B1, FBXL12, FBXL22, FBXO16, FCF1, FGD2, FHIP1A, FIGNL2, FOXRED2, FSD1L, GAL3ST4, GARIN4, GFOD2, GKAP1, GLOD5, GLT1D1, GOLGA6C, GOLGA6D, GPR156, GPR82, GRAMD1C, GREB1L, GRTP1, GYPE, H1-7, H2AC6, H2BC13, H2BC17, H2BW2, HDHD2, HIRIP3, HNRNPA1L2, IFT70A, IGSF9B, INTS8, KBTBD2, KCTD19, KCTD20, KIAA0513, KIAA1143, KLHDC8A, KLHL5, KRT36, KRTCAP3, LANCL3, LCA5L, LCE1C, LCE1E, LCE1F, LENEP, LEPROTL1, LILRA3, LINGO4, LIPT1, LMLN, LONRF2, LRRC14B, LRRC20, LRRC31, LRRC37B, LRRC66, LRRC70, LSM14B, LY6G5B, LYLDT1, LYPD5, MAB21L4, MANSC1, MAP6D1, MAP7D2, MDH1B, MEIG1, METTL8, METTL9, MPP4, MRFAP1L1, MS4A7, MYL10, NHLRC4, NHSL1, NHSL3, NICN1, NKG7, NPB, NT5DC1, NT5DC3, NUP62CL, NYNRIN, OCM2, ODF2L, OPALIN, OR10H5, OR10K1, OR10P1, OR13A1, OR13F1, OR13J1, OR14C36, OR1J2, OR2L8, OR2M3, OR2T4, OR2T6, OR51I2, OR51Q1, OR52I2, OR52N4, OR5K1, OR5P2, OR6C70, OXNAD1, PACC1, PACRGL, PAQR9, PCDHA4, PCDHB14, PCDHB5, PCDHGB6, PCDHGB7, PCDHGC5, PCP4L1, PDIK1L, PFN4, PGCKA1, PHTF1, PHTF2, PIGS, PIH1D2, PLEKHG7, POFUT3, PPM1J, PPP1R3D, PRM3, PRPF38B, PRPF40B, PRRG4, PSKH2, PSME3IP1, PTCD1, PXT1, QRICH1, R3HDM1, RAPGEFL1, RBM33, RBM4B, RFX7, RIMBP3C, RNASE11, RNF133, RNF148, RNF166, RNF175, RPF1, RRM2, RUMY2, RUMY4, RWDD2B, S1PR3, SAAL1, SAMD1, SAMD13, SASH3, SEC61A2, SEPTIN4, SERPINA11, SFI1, SH2D5, SH3YL1, SIRAL1, SIRPB2, SLC10A5, SLC16A6, SLC33A2, SLC35B3, SLC35E4, SLC35F4, SLC41A3, SLC7A13, SLC7A6OS, SNAP47, SP9, SPANXN3, SPATA31H1, SPATS2, SPINK13, SPMIP4, SPSB3, STK11IP, SUN3, SUSD3, SYDE2, TATDN2, TBC1D19, TBC1D21, TBC1D9B, TCEAL3, TCEAL4, TCEANC, TEX10, TEX9, TIGD3, TIPE1, TLCD1, TLCD3B, TMC4, TMCO4, TMEM144, TMEM151B, TMEM170B, TMEM198, TMEM202, TMEM212, TMEM44, TMEM52, TMEM64, TMEM69, TMEM71, TMEM86A, TMSB15B, TMTC3, TRIM49, TSEN34, TSLIG3B, TSPAN19, TTC16, TTC22, TTC24, TTC31, TTC38, TTC9B, TTC9C, TTLL2, UBFD1, USP54, VCX3B, VSTM2B, VWC2, WDR93, WFDC10A, WFDC13, WIPF3, XKR9, ZBED11, ZBED2, ZBED4, ZBTB3, ZC3H18, ZCCHC10, ZCCHC18, ZCCHC3, ZDHHC24, ZFTA, ZKSCAN2, ZMYND12, ZMYND15, ZNF100, ZNF101, ZNF20, ZNF212, ZNF222, ZNF235, ZNF273, ZNF280D, ZNF431, ZNF438, ZNF439, ZNF445, ZNF48, ZNF491, ZNF529, ZNF530, ZNF557, ZNF586, ZNF606, ZNF630, ZNF664, ZNF669, ZNF681, ZNF691, ZNF738, ZNF749, ZNF766, ZNF768, ZNF792, ZNF793, ZNF80, ZNF830, ZNF831, ZNF878, ZNFX1, ZSCAN2, ZSCAN5B
Column: pone.0296029.s014.xlsx-OS-Thymoma-Gene

Genes (546): ABHD1, ACOT6, ACOXL, ADAM21, ADISSP, AHDC1, AKAP19, ANAPC16, ANKFN1, ANKRD33, AP4E1, APCDD1L, APOBEC4, ARGFX, ARHGAP23, ARHGAP28, ARHGEF38, ARK2C, ARL10, ASB1, ASB12, ASCL4, ATP10B, ATP13A4, ATP8B3, ATXN7L2, BEND6, BEX5, BRME1, BTBD19, C11orf16, C11orf52, C11orf68, C11orf71, C11orf86, C12orf42, C12orf56, C14orf93, C15orf61, C16orf46, C18orf32, C19orf18, C19orf25, C19orf47, C1QTNF7, C1orf216, C1orf53, C22orf15, C22orf23, C22orf31, C2orf68, C5orf24, C5orf34, C5orf46, C6orf120, C6orf141, C6orf52, C8orf76, C9orf152, CALHM3, CAPN14, CAPS2, CASKIN2, CBLN3, CCDC142, CCDC144A, CCDC146, CCDC148, CCDC157, CCDC160, CCDC17, CCDC60, CCNI2, CCNJL, CCNYL1, CDHR4, CDRT4, CEACAM21, CFAP141, CFAP144, CFAP184, CFAP20DC, CFAP263, CFAP68, CHCHD7, CIMIP1, CIMIP2B, CIMIP2C, CIMIP5, CLEC3A, CNNM1, CNPY1, CPNE2, CTXN2, CXorf65, CXorf66, CYB5D1, CYRIA, DALRD3, DCAF12L1, DCAF12L2, DCAF15, DCAKD, DDX55, DHRS7B, DHX57, DIPK1A, DNAAF8, DNAH3, DNAH6, DNAH9, DNAI4, DNAJC18, DNAJC4, DOLPP1, DSEL, DTWD1, ECT2L, EDDM3B, EFCAB10, EFCAB6, EID2B, EIF1AD, ELFN2, ENTHD1, ENTREP1, EPPK1, ESPNL, EVPLL, FAM131A, FAM131C, FAM13C, FAM149A, FAM151A, FAM151B, FAM169A, FAM171A1, FAM174B, FAM178B, FAM24B, FAM47B, FAM81A, FAM89A, FAM90A1, FBXL16, FBXL18, FBXL8, FBXO16, FBXO27, FBXO36, FBXO46, FHIP2A, FIGNL2, FIRRM, FNDC7, FRG2B, FRYL, FSD1L, GARIN2, GAS2L2, GDAP1L1, GLB1L2, GML, GOLGA6A, GPATCH1, GPR153, GPR156, GPR19, GPRASP3, GRAPL, GTPBP8, GUCA1C, H4C7, HNRNPA1L2, HPCAL4, HPDL, IER5L, IFI27L1, IFT46, IGDCC3, IGLON5, IGSF21, IGSF22, IGSF9B, INO80C, IQCC, IQCH, IQUB, ISG20L2, ISOC1, ISY1, ITPRID1, JRK, KANK4, KATNIP, KBTBD3, KCTD2, KIAA0040, KIAA0753, KIAA1328, KLHL30, KLHL4, KLHL5, KLRG2, KRABD3, KTI12, LAGE3, LCE2B, LCE2C, LDLRAD1, LDLRAD2, LENG9, LHFPL7, LONRF2, LRCH2, LRRC14B, LRRC18, LRRC23, LRRC24, LRRC27, LRRC3, LRRC36, LRRC42, LRRC46, LRRC47, LRRC56, LRRIQ4, LY6G5C, LYSMD1, MAB21L4, MACIR, MAGEE2, MAP6D1, MAP7D1, MAP7D2, MBOAT1, MCCD1, MED10, MED11, MED12L, MEIG1, METTL8, MFAP3L, MIOS, MIX23, MORN2, MORN5, MRGPRX3, MRPL15, MRPL2, MRPS18A, MS4A12, MS4A15, MSMP, MYADML2, MYPOP, N4BP3, NACA2, NACAD, NICN1, NIPAL2, NKAIN1, NKAIN4, NKPD1, NOL10, NOL9, NUDT13, NUDT19, NWD1, NYNRIN, ODAD4, OR10R2, OR10S1, OR11H1, OR13A1, OR13C2, OR13C5, OR13C9, OR1N2, OR2AK2, OR2D3, OR2T10, OR2T4, OR2T5, OR2V2, OR3A2, OR52B4, OR52I1, OR52N2, OR52N4, OR56B4, OR5B17, OR5P3, OR5T1, OR5T2, OR6F1, OR6N2, OR8B4, OR8S1, OR9A4, OTOP3, OXNAD1, PABIR2, PACRGL, PAQR4, PCDHA8, PCDHB1, PCDHB3, PCDHGA4, PCDHGB1, PHYHIP, PIERCE1, PLA2G12B, PLA2G4F, PLCXD1, PLCXD3, PLEKHG7, PLEKHH1, PLEKHH3, PLSCR2, POGK, POGLUT3, PRCD, PRELID2, PRPF40B, PRR18, PRR3, PRRC1, PRSS41, PSAPL1, PSME3IP1, QRICH2, R3HDM1, RABL2B, RAD51AP2, RAD9B, RANBP3L, RASGEF1A, RASGEF1C, RASL10B, RBMXL1, RBMXL3, RFPL2, RIBC1, RNF122, RNF148, RNF182, RNF222, RNF44, RPRD2, RSPH10B2, RTBDN, RUMY2, RUNDC3A, SAMD5, SDK2, SEC22A, SECISBP2L, SERPINA11, SEZ6, SFT2D1, SFT2D3, SH3YL1, SHISA6, SIPA1L1, SIRAL2, SIRPD, SLC10A6, SLC22A15, SLC22A25, SLC25A35, SLC25A44, SLC35F1, SLC38A10, SLC38A12, SLC44A5, SLC46A2, SLC4A1AP, SLITRK4, SNRNP35, SNTN, SNX32, SP140L, SPACDR, SPATS2, SPMAP1, SPRYD4, SPSB4, SRL, SSX7, SUSD5, SVOPL, SYCP2L, SYDE2, SYNGR4, TAFA3, TANC2, TBC1D8, TCEAL5, TEKTIP1, TEX261, TEX9, TGM7, THAP6, THUMPD2, TIGD4, TIPE1, TLCD1, TLCD3A, TLCD5, TMCC3, TMED4, TMED6, TMED7, TMEM101, TMEM130, TMEM151A, TMEM156, TMEM164, TMEM167B, TMEM169, TMEM170A, TMEM171, TMEM179, TMEM179B, TMEM182, TMEM185B, TMEM186, TMEM218, TMEM219, TMEM220, TMEM229B, TMEM232, TMEM39B, TMEM41A, TMEM50A, TMEM52, TMEM62, TMEM63C, TMEM65, TMEM68, TMEM71, TMEM82, TMSB15B, TMTC3, TMUB2, TOMM40L, TP53I13, TPPP2, TRAM1L1, TRAPPC2L, TRIM74, TSC22D2, TSNAXIP1, TSPYL4, TTC13, TTC28, TTC29, TTC31, TTC9, TTC9C, TTLL1, TTLL10, TTPAL, UBXN10, VCX2, VMAC, VPS26B, VSIG10L, VSTM2L, VWA3B, WDR17, WDR38, WDR49, WDR53, WDR70, WDR88, WIPF3, WSCD1, WSCD2, XKR6, XKR7, XKR9, ZBTB8B, ZC3H11D, ZC3HAV1L, ZCCHC10, ZCCHC2, ZCCHC3, ZDHHC1, ZDHHC19, ZDHHC24, ZFP92, ZFR2, ZMYND12, ZNF140, ZNF157, ZNF19, ZNF20, ZNF229, ZNF250, ZNF254, ZNF264, ZNF280D, ZNF287, ZNF302, ZNF311, ZNF334, ZNF343, ZNF354C, ZNF404, ZNF470, ZNF483, ZNF488, ZNF492, ZNF497, ZNF501, ZNF518B, ZNF526, ZNF532, ZNF534, ZNF555, ZNF565, ZNF57, ZNF576, ZNF586, ZNF618, ZNF623, ZNF624, ZNF648, ZNF660, ZNF662, ZNF688, ZNF695, ZNF696, ZNF706, ZNF707, ZNF727, ZNF799, ZNF804A, ZNF837, ZNF879, ZNF98, ZSCAN23, ZSWIM3, ZSWIM4
Column: pone.0296029.s014.xlsx-OS-Uterine_Corpus_Endometrial-Gene

Genes (125): ABCA10, ABHD14B, ANKRD7, APOL4, ARHGAP28, ARL5C, BEND5, BRME1, C10orf120, C11orf68, C12orf43, C1orf185, C2orf68, CACHD1, CCDC122, CFAP141, CLDN22, CLUL1, DNAH3, ETV3L, FAM117B, FAM153A, FAM181A, FAM9A, FBXL16, FNBP4, GML, GOLGA6C, GPX6, H1-7, H2AC6, HDHD2, HHIPL2, HMGXB3, IL17REL, INTS8, IRF2BP1, KLHL10, KLHL33, KLRG2, LCN9, LCNL1, LRIT2, MAGEB16, MAGEB4, MANEAL, MRPL30, MRPL43, MTMR10, MYPOP, NLRP13, NPVF, NYNRIN, OR10G4, OR10J5, OR1J4, OR1M1, OR2A2, OR3A3, OR4C15, OR4F17, OR52E8, OR56A5, OR5P2, OR6C68, OR6M1, OR8G5, OTOP3, PABPC4L, PCDHB2, PCDHGB2, PCP2, PEX39, PPM1N, PPP1R3D, PRAMEF22, PRSS41, RAB41, RASL11A, RIMKLA, RNASE11, RNF150, RPS6KL1, RRM2, RSRC2, RTBDN, SEC11C, SEL1L2, SERPINA11, SIRAL2, SLC22A24, SNURF, SPATS2, SPMAP2, SYDE2, SYNGR4, TBC1D21, TM6SF1, TMC3, TMED5, TMEM114, TMEM125, TMEM154, TMEM160, TMEM177, TMEM198, TRIM64, TTC16, UBQLNL, VHLL, WDR55, ZFP14, ZNF100, ZNF20, ZNF311, ZNF428, ZNF43, ZNF490, ZNF564, ZNF607, ZNF660, ZNF705A, ZNF732, ZNF774, ZSCAN12
Column: pone.0296029.s014.xlsx-OS-Uterine_Carcinosarcoma-Gene

Genes (659): AADACL2, ABHD14B, ABHD15, ABHD8, ACCSL, ADCK5, AGAP6, ALPK3, AMIGO3, AMZ1, ANKDD1A, ANKRD30B, ANKRD34A, ANKRD40, ANKRD44, AP4S1, APOL4, AQP12B, ARGFX, ARHGAP28, ARHGEF35, ARHGEF37, ARL10, ARL17A, ARMCX6, ARSJ, ASAH2B, ASB6, ASPHD1, ATAD3C, ATP10B, ATP8B3, ATXN7L1, ATXN7L3B, BAGE, BAHCC1, BEND4, BEND5, BEX5, BRME1, BSDC1, C10orf62, C10orf67, C11orf65, C12orf43, C12orf60, C12orf76, C14orf119, C14orf93, C16orf86, C17orf100, C17orf58, C19orf53, C1orf105, C1orf185, C1orf198, C1orf21, C1orf210, C22orf23, C2CD2, C2CD4D, C2orf66, C2orf68, C2orf72, C3orf49, C3orf62, C4orf50, C5orf34, C5orf58, C6orf136, C6orf47, C6orf52, C8orf33, C8orf76, C9orf40, C9orf50, CACNG5, CALHM2, CAPN12, CAPN14, CASKIN1, CCDC12, CCDC127, CCDC148, CCDC30, CCDC51, CCDC57, CCDC74A, CCDC74B, CCDC87, CCDC97, CCNJL, CDC42SE1, CDHR4, CDRT4, CEACAM20, CEP15, CFAP20DC, CFAP68, CFAP92, CHCHD7, CIMAP1C, CIMIP2C, CIMIP5, CLDND2, CLMB, CLRN2, CLUL1, CLXN, CNOT10, COMMD2, COQ10B, CPO, CRACD, CXorf65, CYB5D1, CYRIA, DALRD3, DCAF12L1, DCP1B, DDX60L, DEPDC7, DHRS1, DHRS7B, DIPK1B, DNAH3, DNAI4, DNAI7, DNLZ, DOCK11, DPH3, DPY19L4, DRC12, DTHD1, DTWD1, ECHDC3, EFCAB6, EID2B, ELFN2, ENTHD1, ENTREP1, EPPK1, FAABTP, FAM117B, FAM124A, FAM124B, FAM131A, FAM149A, FAM168B, FAM169A, FAM171A2, FAM181B, FAM186B, FAM193B, FAM24B, FAM53A, FAM53B, FAM78A, FAM81B, FAM86B1, FAM86B2, FBXL12, FBXL8, FDXACB1, FER1L5, FGD2, FHAD1, FHIP1A, FNDC8, FSTL4, FXYD4, GAB4, GAGE1, GAGE13, GARIN5A, GARNL3, GAS2L2, GK3, GLB1L2, GLOD5, GOLGA8A, GOLT1A, GPATCH1, GPR137C, GPR153, GPR156, GPR19, GPR20, GPR25, GPR82, GREB1L, GTF3C4, GTF3C6, GTPBP8, GXYLT2, H2AC6, H2BC13, H2BC18, HES2, HIGD1B, HINT3, HMGXB3, HNRNPA1L2, HS6ST3, IFFO2, IGDCC3, IL17REL, INTS8, IQCE, IQCF1, IQCH, IQCJ, IQUB, IRGQ, ISM2, ISOC1, ISY1, KCP, KIAA0408, KIAA0513, KIAA1143, KIAA1191, KIAA1328, KLC4, KLHL18, KLHL26, KLHL30, KLHL32, KLHL34, KLHL38, KRABD3, KRT36, LCE1E, LCE2A, LCN15, LCTL, LDAF1, LEKR1, LENEP, LHFPL2, LINGO3, LINGO4, LIPT1, LIX1L, LMLN, LNP1, LONRF3, LPCAT4, LRCH3, LRRC20, LRRC23, LRRC24, LRRC27, LRRC39, LRRC46, LRRC56, LRRC58, LRRC66, LRRC69, LRRCC1, LSM14B, LY6G5C, LYLDT1, LYPD5, LYSMD4, MAGEF1, MAGIX, MANEAL, MANSC1, MATCAP2, MDH1B, MED11, METTL2A, METTL9, MEX3D, MFAP3L, MFSD1, MIX23, MORN3, MORN4, MPP4, MRPL15, MRPL16, MRPL17, MRPL22, MRPL33, MRPL35, MRPL45, MRPL52, MRPS11, MRPS14, MRPS17, MRPS18C, MRPS25, MRPS28, MS4A10, MS4A12, MSMP, MTMR10, NEURL1B, NHSL1, NHSL2, NIBAN3, NICN1, NICOL1, NKAIN4, NKG7, NOAZFP, NOPCHAP1, NRN1L, NSUN7, NT5DC1, NT5DC3, NTN5, NUDT19, NUP210L, NUP62CL, NYNRIN, OR10A3, OR10J1, OR2A25, OR2A4, OR2A7, OR2B11, OR2D3, OR2H1, OR2L13, OR2L2, OR4E2, OR51M1, OR52B2, OR6F1, ORMDL2, OXNAD1, PACC1, PCDHA10, PCDHA11, PCDHA12, PCDHA13, PCDHA2, PCDHA3, PCDHA5, PCDHA8, PCDHAC1, PCDHB10, PCDHB12, PCDHB16, PCDHB2, PCDHB4, PCDHB7, PCDHB8, PCDHB9, PCDHGB7, PCYOX1L, PEX39, PGCKA1, PHTF1, PHYHIP, PIGX, PKDREJ, PLCXD1, PLCXD3, PLEKHG4B, PLEKHH3, PNLIPRP3, PPIAL4C, PPIAL4D, PPIL6, PRAMEF20, PRLH, PRR22, PRR3, PRRT3, PRRT4, PSD2, PSME3IP1, PXT1, QRICH1, QRICH2, RAB42, RABL2B, RAD51AP2, RAI2, RAPGEFL1, RASGEF1C, RASL11A, RBIS, RBM34, RBMXL1, RDH14, RFPL2, RGL3, RIBC1, RIMBP3C, RNF122, RNF148, RNF149, RNF182, RNF215, RNF44, RPL26L1, RPUSD3, RPUSD4, RSPH10B2, RUMY2, RUMY4, SAMD13, SASH3, SCML4, SCRN2, SDK2, SEC14L5, SEC22C, SEC61A2, SEL1L3, SERF1A, SFT2D2, SFXN5, SH2D4B, SH2D5, SHE, SIPA1L1, SIRPD, SLC12A9, SLC16A5, SLC16A6, SLC25A30, SLC25A45, SLC35A5, SLC35E3, SLC37A3, SLC38A6, SLC38A7, SLC41A3, SLC44A5, SLC45A1, SLC45A4, SLC66A3, SLC6A16, SLC7A6OS, SMIM43, SNAP47, SNAPC5, SNX22, SPANXN3, SPATA9, SPATS2, SPDYE3, SPEF1, SPIN2A, SPMIP4, SPMIP5, SPRING1, SPSB3, SRRM5, SSX3, SSX5, SSX7, STX19, SUSD3, SYCP2L, SYDE2, SYPL2, TAF1D, TANC2, TASL, TATDN2, TATDN3, TBC1D28, TBC1D3, TCEAL3, TCEAL5, TCEAL8, TDRD10, TDRD6, TEKTIP1, TIPE1, TLCD1, TM4SF19, TMED8, TMEM101, TMEM121, TMEM139, TMEM14C, TMEM154, TMEM156, TMEM168, TMEM170B, TMEM171, TMEM185A, TMEM203, TMEM207, TMEM208, TMEM209, TMEM214, TMEM215, TMEM217, TMEM218, TMEM220, TMEM229A, TMEM25, TMEM40, TMEM41A, TMEM42, TMEM62, TMEM64, TMEM65, TMEM68, TMEM71, TMEM81, TMEM87A, TMEM87B, TMEM91, TMPPE, TMSB15B, TNRC18, TRIM67, TRIML2, TRUB2, TSC22D2, TSGA10IP, TSNAXIP1, TSPAN10, TSPAN19, TTC21A, TTC24, TTC31, TTC36, TTC9C, TTLL11, TTPAL, UBXN10, UFSP1, VMAC, VPS37D, VSIG10, VSIG10L, VWC2, WDR31, WDR38, WDR55, WDR87, WDR88, WDR89, WDR90, WDR93, WFDC13, WIPF3, XKR5, XTBD1, YIF1A, ZBED2, ZBTB3, ZBTB39, ZBTB47, ZBTB9, ZC3H6, ZCCHC3, ZDHHC19, ZFP2, ZFTA, ZKSCAN2, ZNF138, ZNF18, ZNF19, ZNF197, ZNF208, ZNF229, ZNF233, ZNF285, ZNF287, ZNF30, ZNF311, ZNF317, ZNF324, ZNF324B, ZNF329, ZNF391, ZNF415, ZNF416, ZNF419, ZNF425, ZNF433, ZNF445, ZNF454, ZNF467, ZNF48, ZNF483, ZNF492, ZNF497, ZNF500, ZNF501, ZNF526, ZNF530, ZNF532, ZNF534, ZNF541, ZNF543, ZNF544, ZNF548, ZNF549, ZNF550, ZNF551, ZNF552, ZNF554, ZNF560, ZNF576, ZNF577, ZNF578, ZNF581, ZNF599, ZNF609, ZNF610, ZNF619, ZNF620, ZNF621, ZNF629, ZNF646, ZNF649, ZNF660, ZNF662, ZNF665, ZNF676, ZNF681, ZNF704, ZNF716, ZNF717, ZNF727, ZNF732, ZNF747, ZNF763, ZNF764, ZNF772, ZNF773, ZNF778, ZNF780A, ZNF785, ZNF789, ZNF8, ZNF823, ZNF831, ZNF835, ZNF836, ZNF839, ZNF843, ZNF844, ZNF853, ZNF860, ZNF879, ZNF883, ZNF98, ZNFX1, ZSCAN12, ZSCAN18, ZSCAN2, ZSCAN22, ZSCAN23, ZSCAN5A, ZSCAN5B
Column: pone.0296029.s014.xlsx-OS-Uveal_Melanoma-Gene

Paper: PMC10732413 (part 6 of 6)
